Source: Rummagene, which extracts columns of genes from supplementary tables. Genes are given as human symbols even where the study used another organism, and not in the table's order.

Genes (1550): ALDH2, SFXN1, HACD3, RPL23, KATNAL2, WASL, CDR2, GATAD2B, SRI, LRSAM1, CHMP4B, DYNC1H1, KRT5, DTYMK, IKBKG, TMED7, GOPC, TXNDC5, CFL1, NUP58, RPL22L1, LCP1, RAB10, CAPRIN1, ATXN2L, NIT1, NTPCR, SSR4, DDT, NCK1, KRT8, RPS25, CPVL, CCT3, TLE3, RPL36A, PIN4, MCM3, UPF3B, STIP1, CLTC, MIF, EIF4E, P4HB, UFD1, ZYX, NDRG1, GANAB, RPL5, LIMD1, TXN, CCT7, ADRM1, FNDC3A, LRATD2, CKS2, IPO7, SUCLA2, FMR1, ATXN10, EIF2S3, HNRNPA0, LARP4, ESD, PSMD9, TRIP6, HSP90AB1, APOE, PCCA, POR, RIPK1, COX5A, ALDH1A2, FLNA, SASS6, NOSIP, ADSL, TAGLN2, COPS2, PDHB, RPS24, CAT, TBCE, CCDC9, HSPA4, HNRNPU, HNRNPH3, GGA1, MLEC, LONP1, SUMO1, FTH1, BUB3, PXN, WDR44, U2AF1, FKBP1A, APPL1, TCERG1, DNAJC3, PIP4K2C, NUP93, NUP37, DNAJB11, ADH5, RPS13, HDLBP, NPM3, SACM1L, HSPA14, HSPB1, RNPEP, LSM14B, ATP5F1B, GRB2, PEAK1, PPA1, PARP1, RPS3A, DDX1, PPP1R2B, RRM1, EIF2S1, RBM39, GIGYF2, PCBP2, RPS3, PITPNB, ACTN1, MCM7, KIF2C, ACP1, PSMD8, SCO2, BCAS2, KRT9, TAF15, YWHAB, STK24, RAB5C, GRHPR, CORO1C, PGD, ARFIP1, ABCF2, PPID, UBE2N, RANBP1, CDC37, PTBP1, LMNB1, MINPP1, WIPF2, EPB41L3, PSPH, EEF2K, PDE12, RPS4X, STMN1, EPS15, EXOSC8, HAUS6, SHMT2, LTA4H, CCDC22, GSR, TXLNG, FAF1, TMED9, PFDN5, SRSF7, GAPVD1, PC, PCMT1, RCC2, SNX6, NUSAP1, NDUFA8, LAMTOR1, ACOT7, SEPTIN8, POGLUT3, RTN4, FOXC1, BCAP31, SRRM2, EIF1AD, GMPPA, PAK2, NAP1L4, ATP5MF, SRRT, PALS2, RPL6, TTC4, UBE2D3, PSMA1, HMOX2, PSMD6, RAB7A, STRN3, TXLNA, MDH2, PRPS1, PPFIA1, CHAF1A, FH, NASP, TNIK, TUBB, SDHB, RPL23A, BLVRB, RPL30, SNX3, LAMTOR3, PLIN3, API5, DDI2, NME2, CNN3, KIF2A, PHF6, RPL7A, JPT2, HNRNPH2, MCCC1, DSTN, ACTR3, ACO2, RPS27A, NCAPH, PSMA4, PTGES3, BPNT1, ZWINT, ALDH9A1, RPS8, LARP1, KRT1, BRD8, IRS4, GALK1, CRTC2, ATL2, TJP1, ANXA5, IQGAP1, EIF3B, LUC7L2, PSMA2, SF3B6, SNRPD3, PDCD6IP, YWHAG, STK26, RAI14, PEPD, DDB1, TLN1, USP9X, VAT1, RNF214, UBAC1, AIFM1, TMPO, SNX2, SEC16A, ARF5, LARP4B, CBX3, EPB41L2, BLVRA, SEC23IP, PKM, RPS6, SEC24B, APP, TERF2IP, TXNDC17, PDXDC1, AIMP2, PSAT1, GAPDH, ATXN2, PHB1, PSMB5, MTAP, ZNF428, CPNE1, PHAX, APEH, SLK, ZPR1, HSD17B4, DCTN2, CAP1, RPL22, RPS2, SNRPG, CHP1, PPP2R2A, PPIB, EIF5, CHORDC1, OAT, BAG3, GSTO1, TPR, FLNB, RARS1, PPP2CB, EIF5B, EIF3L, VDAC3, NUP62, RILPL1, CAPNS1, NAP1L1, PGLS, SRP72, TIA1, PGAM1, ANKLE2, IARS1, GOLGA4, UBQLN2, SSR1, SHTN1, SF3A3, GLO1, CSNK2B, DNAJB2, FOXK1, SPAG9, TBCB, RPN2, EIF4A3, EXOSC1, SBDS, CNPY2, TOMM70, DBN1, FUBP3, P3H4, TRIP10, NUDCD3, ANXA2, SCYL1, ILF2, HSPA1B, HNRNPA1, GART, G3BP2, TACC3, YWHAH, SNAP23, RNF114, SRSF2, ATP5F1A, EIF4A1, HNRNPF, SNRPE, EIF3G, GOLGA5, SNX1, JAGN1, RAP1GDS1, MAP4, LPP, EIF4H, CACYBP, URI1, CAPZA1, ALDOC, GRPEL1, UNC45A, SRP54, WDR26, RAD23A, CIAO2B, LANCL1, APEX1, AP1B1, CPSF6, SRSF1, PMPCB, RPS29, CRLF3, IMPDH1, CD99, ZNF207, AKAP12, DHFR, RBBP7, RPS26, ERP29, RRS1, SND1, CASC3, SRSF5, KLC1, PAFAH1B1, EMD, EIF5A, PSIP1, PUF60, PGRMC2, OSBPL9, RPS20, CCDC47, KRT16, CREG1, EMC8, CLCC1, RPS14, RPAP3, HOOK1, KRT2, PELO, YWHAE, SAFB, FUBP1, NUTF2, PRDX4, CRTC1, MAZ, VPS25, FKBP14, GLOD4, PPM1G, MYL6, SF3B2, HNRNPR, MAPRE1, RIF1, CLIC1, CELF1, GOLGA3, DAZAP1, SMC4, IDI1, LSG1, SEC23A, IGF2BP1, NUP43, TOMM34, NME1, FASN, YLPM1, EIF2S2, FKBP10, RPS5, DYNC1LI1, TKT, BUB1, PYCR1, ARF3, NUDT1, SRSF9, ARFGAP3, VCP, CYB5A, BAG6, VPS28, SEPTIN11, SPART, PRDX6, SF3A2, PHACTR4, PAIP1, FKBP7, OS9, LOC102724023, MKRN2, G3BP1, RPL21, IKBIP, SEC62, PLAA, SET, PSMB6, PDCD5, PDLIM7, SMARCC1, PSMD3, G6PD, FLOT1, DPP3, TWF2, RAB11A, WASHC2C, DNAJA2, RBBP4, RPL10A, SF3B1, MRE11, PBK, GOT2, SYNCRIP, TJP2, NID1, MYH9, RPL12, PHGDH, HSD17B12, TSNAX, PGM3, ZFR, EIF4G2, HNRNPL, NUDC, UIMC1, SLMAP, PSPC1, CUL4B, MAT2A, RPS9, C1QBP, PEX19, B3GLCT, IGF2BP2, UBE2O, LIN7C, MARCKSL1, SNRNP70, RBM14, EEF1A1, PML, EIF3M, REEP5, ACBD3, CTNND1, HNRNPK, PAFAH1B3, MCTS1, HNRNPH1, RPL15, CRK, CTPS1, RAD23B, SH3GL1, EIF4ENIF1, RCN1, TUBA1B, PPIF, KRT6A, CNBP, RBBP9, FARSB, CRKL, WDR1, MARS1, PIN1, STAU1, GDI2, LDHA, PDIA5, RIOK1, EIF2B2, EDF1, SLC25A5, DDX5, CDK1, HMMR, BRD3, TUBB4B, TPM4, ADI1, PLOD1, UGDH, WDR77, MTA2, NPM1, RPS15A, SRRM1, UGGT1, BABAM1, USP19, EEF1E1, SRPRB, TWF1, TXNL1, CA2, PLS3, ATG3, PDHA1, TUBA1C, RPS10, UBAP2L, TPX2, WDR18, RAVER1, AK6, HHLA1, SCRN1, CPNE3, SYNE2, CHCHD3, AAAS, FNBP1, VAPA, CARM1, UBE2L3, SRSF3, AHNAK, IDH1, PSMB1, ATIC, CCDC6, LTV1, PRRC2B, NDC80, SUMO4, NUCB2, TFG, LAMC1, CPOX, PPM1A, MYH10, NPEPPS, UBQLN1, KLC2, PPP1R9B, SEC24C, ZNF326, KRT18, VBP1, ALB, CHERP, MAPK1, PPM1B, SNW1, SNX5, EGLN1, RACK1, PRMT1, PPIL1, CSDE1, RBMX, PCBP3, RPA3, UCHL3, COPS4, MAT2B, FXR1, SMC1A, HSPBP1, ENAH, MAVS, RANGAP1, LUC7L3, VMA22, NAA50, TOM1, CSTF2T, FKBP2, LRPPRC, EEF1D, VTA1, KPNA1, PRC1, DVL2, DLD, IK, CDK5RAP3, RTRAF, DHX9, ATP6V1H, ACAT1, MATR3, FLNC, KPNA2, TP53, CNN2, GNB2, RPS16, PPP3CB, NAA10, RPL39, TUBAL3, PYCR3, APOL2, SQSTM1, CYB5R3, NUCB1, P4HA2, PSMB2, TTC1, OSBPL11, EEF2, ACAT2, ETF1, DSP, CTTN, RPS18, DNAH9, UFL1, AKR7A2, ADSS2, MCM2, KRT10, PRRC2C, PPP1R8, PDCL, TARDBP, MAP1S, TACO1, PSMD11, SEPTIN2, MARCKS, ERLEC1, TTLL12, ZC3H11A, MYL9, ARCN1, GMPS, CSTF2, CPSF7, P3H1, NUP107, NUP155, SPTBN1, PRPS2, LBR, BZW1, RPL38, IRGQ, RCC1, ARL3, HNRNPM, TARS1, ENY2, TMOD3, BCAT1, GPHN, RAB1A, CCT5, SNAP29, ALDH18A1, FUS, XRCC6, PSMD4, SEH1L, HINT1, UAP1, RPS27L, PURA, NHLRC2, ENO1, GEMIN6, RBX1, LARS1, FEN1, PSMF1, HYOU1, RPL24, PSMD2, ACTB, RPS23, GSPT1, TRIP11, LASP1, PRPF40A, ALDH1B1, CSK, CTH, RFC2, RHOG, LRRFIP1, APBB1, ANKS1A, HSP90AA1, PYGL, GCLM, MSN, TRAFD1, XPO1, YTHDF2, SUGT1, SNRPC, PAM16, SSU72, MAP1A, CANX, EIF1AX, ARIH1, ATP6AP2, XIAP, DNAJC8, DYNC1I2, VPS4A, OXSR1, HK2, XRCC1, UCHL5, DPM3, HDGF, CEP135, DNAJA1, AK2, RAB3GAP1, SNU13, NPLOC4, CAD, QARS1, CTNNA1, YWHAQ, RPL8, ZNF703, EWSR1, SAFB2, H2BC1, PGM1, TBR1, RAB21, GOT1, UBE2D1, SMAD4, HDGFL2, RAC3, ABHD14B, HNRNPD, GRWD1, HNRNPA2B1, ACIN1, RPLP1, PRDX5, PPP1CC, EIF3I, RANBP2, MBNL2, MMGT1, GORASP2, DHX30, GCC2, IDH3A, RPL27, GTF2A1, SPTAN1, TAB1, P4HA1, SEC23B, DEK, KARS1, PA2G4, H2AC20, RPA2, LMNB2, CLPB, CIAPIN1, PRDX3, ZNF503, CTBP1, BAIAP2L1, NUP153, COPG1, CNOT12, CKAP5, RPL35, SDHA, FKBP3, RPE, TUBB6, SIL1, DDRGK1, CNPY3, CNPY4, PRMT5, USO1, ELAVL1, COPA, H2BC21, SLC25A3, HNRNPAB, YTHDF3, NONO, TPT1, ARFIP2, REXO2, POFUT1, PRRC2A, SPC24, MPI, KHDRBS1, MYCBP, STRN4, CALR, SGTA, AMPD2, STAM2, RCHY1, SKP1, KIF15, GOSR2, GRIPAP1, PHF5A, CRTAP, ALYREF, GET3, EXOSC7, PRPF19, MRTFA, RPS7, PTCD3, RPL28, ALDOA, RPS12, SDF4, PTPN11, TRA2B, TIMM44, LRRC59, USP7, RPSA, CCT2, SUMF2, PPIC, NUP50, GOLIM4, SCRIB, DNM2, ABCF1, ANXA7, RPL31, LUC7L, OPA1, PALM2AKAP2, GLRX3, FAF2, SDF2L1, AHCY, VDAC1, H2AZ2, CAPZB, EEF1B2, PAICS, ZFYVE16, PPP2R1A, ANLN, ECHS1, HSPA5, PGK1, KCTD12, VDAC2, AKR1B1, MTHFD1, ABI1, AAGAB, MCM4, SF3B4, GNG5, RPL34, AGFG1, PGP, CDK4, CNOT2, PTGES2, PSMD14, PSMA3, ERO1A, SF1, DUT, STAM, ARFGAP2, GTF2I, RDX, COLGALT1, COX8A, PSMD1, TTC17, MTHFD1L, RANBP9, KPNA3, RBM26, HK1, ESYT1, UCK2, HSPA4L, RAB9A, ARIH2, MIA3, CEP85, MIA2, RABEP1, PSMD7, PSMA6, COA7, PSMC6, RBM3, PPP1R7, HSP90B1, EFTUD2, ANXA1, RPN1, TUBB2A, PCBP1, PROSER2, DNAJC2, UFC1, ST13, PPAT, PFN2, CALD1, BSG, PGAM5, PRKCSH, GATD1, DNAJA4, WBP2, HSPH1, FIP1L1, PEF1, MPRIP, CTBP2, RCN2, WNK1, CCAR2, BTF3, DYNC1LI2, EPRS1, MAD1L1, PARK7, DNTTIP2, HDDC2, AHCYL1, UQCRC1, EIF4B, MANF, CBFB, DCTPP1, SETD7, PCNA, EPS15L1, NSF, REPS1, GSTP1, TMED10, ZRANB2, LSM12, ERLIN2, TUBA1A, NUMA1, PSMD13, TNIP1, RPLP0, TCOF1, PNPO, VPS4B, MYDGF, AHSG, TIMCC, POLR1C, TSR2, UQCRC2, RTF1, ADPGK, VCL, PPP6R1, UQCRH, WARS1, TRMT112, HNRNPA3, TES, COPE, DCTN1, DCP1A, RANBP3, CREB1, RPL13, HOOK3, ARFGAP1, MPST, CEP55, TOMM7, SULT1A4, TIPRL, PUM1, PDCD2L, PSMC2, ASNS, NUP214, VPS35, CLIC4, RTN3, ADD1, DLAT, BCCIP, TMEM263, YARS1, BAG2, UCHL1, HSPA8, CKAP4, TECR, STIM1, NENF, UBE2J1, LIMA1, IMPDH2, FKBP9, TMX1, SLC16A11, PPA2, RBM10, AMOT, U2AF2, CYB5B, AAMP, RPS15, CRYZ, YWHAZ, PDLIM5, RNF20, SNRPA, SH3GLB2, OTUD6B, RPL3, AASDHPPT, NUP35, APMAP, VAPB, CNOT3, RPL7, PPT1, SERBP1, AP2B1, CSE1L, CDKN2A, CYCS, DDX17, TP53BP1, DFFA, CARHSP1, ANKFY1, LSM14A, GINS4, SNRPD2, RPL14, RPL18A, CALU, GRN, IPO5, PNP, THOC3, CAMK1, SEC31A, CD2AP, RUVBL1, OSTC, PFAS, NOMO2, MAP1B, SDE2, IGBP1, PEBP1, PSMA5, GFPT1, TOLLIP, KLC4, GOLGA2, TUFM, PSMC4, CCT8, TJAP1, CHD4, TNPO1, MEX3D, PRKAR2A, EIF3CL, UBA3, ARHGAP17, HMGCS1, LACTB2, SEPTIN9, HADH, EIF1, TPM3, ELOB, THRAP3, AHSA1, ACTN4, SMARCE1, IGF2BP3, NCBP1, RPS19, KPNB1, KTN1, GNPNAT1, RPL4, PCBD1, VARS1, CEP170, BRD2, PSMC3, PSMC5, BAG5, TRAP1, MKI67, RAE1, COPS6, ACADSB, DPYSL2, DDX19A, SH3GLB1, FAM114A2, MAP7D3, EEA1, TOR1AIP2, ACTA1, RBM4, SUPT5H, PDIA3, CLNS1A, LRPAP1, PRDX2, CDC5L, SAR1B, BRD4, HBS1L, CHCHD6, TPI1, PSMB7, EIF4G1, ATP6V1A, TMED5, COPB1, POMK, PJA2, TIAL1, KIF11, RPA1, FSCN1, RPL26, TXNDC12, PIH1D1, NSDHL, GPI, CSTB, IRF2BP2, TRIM33, STUB1, CS, PABPC1, STRIP2, SEC61A1, MCM5, HNRNPC, RAN, ATP6V1F, CEP43, ARHGDIA, ACTR1A, NUCLEOLIN, PACSIN2, CCDC85C, ATP2A2, TCEA1, CCDC50, ANP32B, HEXIM1, RBM17, YTHDF1, SORD, SARNP, CSNK2A1, ADPRS, CKAP2, CHCHD2, PPP5C, EIF3F, BCLAF1, GMNN, AFDN, HGS, SFPQ, NRBP1, EZR, DLG1, SRA1, RPL17, KRT77, PDAP1, ERC1, ATP1A1, PDIA4, ATP6V1G1, NUP98, ALG2, MRI1, PFN1, NUP88, FAM50A, MCM6, NRAS, EMC2, EPB41, RPL19, LMAN1, SLC16A1, SSRP1, ZC3H14, RHOA, YBX1, DDX39B, PABPC4, TNRC6B, DIABLO, ACLY, CKB, RPL10, LAMB2, TAB2, PPP1R12A, PGRMC1, PLOD2, SNRPB, HTATSF1, DNAJC10, RBFOX3, SF3A1, MTPN, CAND1, ANXA6, PALLD, RPS11, TMED8, RABL3, UBA6, BLMH, OTUB1, TMF1, VASP, RBM27, NUFIP2, SEC22B, EEF1G, DDX21, MRTFB, GNAT3, SSB, AIP, PSMC1, NUP54, ILF3, HPRT1, GSTK1, MTHFD2, PRRC1, KPNA6, HSPA2, RAB2A, XPNPEP1, PTPN1, IST1, SRSF6, SUCLG1, DYNLL1, PAFAH1B2, RPL36, IFT74, UBAP2, COPB2, PRKDC, SCFD1, COX4I1, SERPINH1, CLTA, TRIM28, SYAP1, S100A11, RPL13A, PTRH2, PDLIM1, PBDC1, HMBS, COX5B, EIF3A, NDRG3, CCDC124, TOMM40, ANP32A, RTCB, RPL32, FABP5, H1-10, RPL18, RPL37A, CENPF, FKBP4, IMMT, WASF1, QRICH1, KHSRP, RAP1B, TSC22D2, YBX3, LDHB, MAP2K1, AK4, STRAP, UBA1, PELP1, NUP133, TMEM33, RBM8A, RPL11, PPIA, KPNA4, TARBP2, DNAJC7, NUP210, RBM12, EIF3H, PDIA6, SEC24D, RTF2, UBQLN4, RRBP1, TOR1AIP1, PSMD10, SAE1, SNRNP200, UPF1, ETFA, ZC3HAV1, PPIE, ADAR, UBE2T, HSPD1, ACTL6A, MDC1, HMGB1, SNRPF, CCT6A, EIF6, SUPT16H, DHCR7, EXOSC9, MAP2K2, OLA1, GLG1, TFCP2, PRDX1, PRKRA, SLC25A6, HNRNPDL, SEC13, DBNL, SEC61B, OCIAD1, SSR3, TACC1, UBXN1, UBE2M, XRCC5, CC2D1A, SPATS2, GABARAPL2, SEPTIN7, BANF1, ARMC6, TALDO1, CCT4, SEC24A, IPO4, ERP44, TPD52L2, THOP1, FOXK2, GARS1, GRSF1, NSUN2, DPYSL5, COMT, RBM22, BID, ABCE1, HMGB3, AIMP1, SRPK1, RUVBL2, RPS17, H2BC18, UBE2Z, GLUL, EEF1A2, EDC3, HCFC1, PPP1CA, LMNA, ECI2, HMOX1, VIM, PPP3R1, FNBP1L, HM13, GOLGB1, DNAJB1, KIF5B, FKBP8, PHPT1, CBR1, LIMS1, SF3B3, AARS1, EDC4, UBE2C, HSPA9, DDX46, NSFL1C, NEFM, TCP1, CLINT1, NHERF1, EIF3E, UBAP1, PFKM, SLC3A2, BSDC1, RPL29, NAA15, RNH1, PSMA8, BICD2, ANKRD17, COPZ1, FHL1, HMGB2, HSPA13, MSI2, ARF4, DARS1, IDE, SNX27, NUDT5, KRT14, DCD, SRM, GIPC1, DDX3X, PSME3, ANKHD1, PACSIN3, CSRP2, SRP68, RPL27A, ARPC4, PDXP, NAPA
Column: 41467_2022_32689_MOESM9_ESM.xlsx-fig_3d-ER-Gene_Symbol

Genes (1013): MRRF, COQ9, FASTKD2, EIF5, MRPL58, NDUFS1, ACADVL, MSRB2, PRDX2, NNT, RPS14, HSPA4, HNRNPDL, HSP90AB1, MAT2A, PRCP, CD99, MIF, CAPRIN1, DMAC2L, SDF2L1, EIF3B, MCCC1, FHIT, PC, RPL17, MT-ATP6, ECH1, SNRNP200, CACYBP, BPHL, COA3, ALDOC, SNAP29, ACTA1, TIMM50, ACAT1, MRPL17, TIMM8A, AKR1B1, GLB1, LDHA, PPIB, PDE12, CNN3, MRPS28, DHTKD1, PEAK1, AHSA1, TTC1, EIF5A, PSPH, SSB, HAX1, MGME1, EPS15L1, ARL3, TMOD3, MRPL48, DARS2, SUCLG1, EIF4G1, UQCR10, RRBP1, PAFAH1B2, TIMM10B, RPS3A, BGN, BLTP2, IDH2, RPS11, PHB1, IARS2, ME2, UBE2NL, ILF3, GRHPR, MIA3, DTYMK, GADD45GIP1, H2AZ2, CLPB, KRT6A, ACTB, NUTF2, GSPT1, HNRNPH3, PSMC6, PLS3, MMADHC, MRPL53, ATP6V1A, RBBP7, TALDO1, CAP1, ELAVL1, HPRT1, ITGAE, ALDH6A1, RPL27A, FHL1, NDUFA5, EIF3G, TXNDC12, PDIA6, VCP, SMG6, PSMD1, PRPS1, SSBP1, PHGDH, SCO1, CKAP4, ELAC2, DLD, NOCT, U2AF2, PTBP1, NOA1, RACK1, ECI2, PMPCA, PITRM1, SF3A2, HSPD1, PSMB2, ATP1A1, ECHDC1, SDHB, ETFDH, CPOX, U2AF1, PDK1, NAP1L1, CLPX, RCC2, SFXN1, GNB2, TXNDC5, VCL, FH, CCT6A, MRPS5, CSRP2, CAND1, H1-3, UBQLN1, KPNB1, HSPA4L, SDHA, NLN, HADHA, TXNRD2, TPM4, COQ8A, VDAC3, NGRN, MRPL30, PREPL, ARF3, GLUD1, LTA4H, RPS26, KGD4, FKBP8, EIF2S1, GPD2, PSMA1, PSMD13, TUBA1A, GRPEL2, COX19, IBA57, RPS15A, BLVRB, COX6C, DBN1, HNRNPAB, IMPDH2, MTHFD1L, PUS1, RNH1, LCP1, CLTC, NDUFA10, XPNPEP3, GTPBP10, LUC7L2, ECHS1, PRPF8, YWHAE, MRPS2, RPL13, LYRM7, EZR, EEF1A1, CYCS, PGAM1, CCT7, BSG, TARS2, YBEY, POLDIP2, MRPL13, NT5DC2, TXN2, PRDX6, TOMM40, TUFM, EIF4B, KRT10, GCAT, ALDH5A1, PABPC4, CCT6B, DDX5, RPS4X, HADH, RPL34, MRPL3, TRNT1, SF3B4, BAG6, PPA1, LACTB2, NME4, PNPT1, PSAT1, DCTN2, MT-CO2, MAIP1, AK2, RPS2, TXLNG, ERLIN1, GLA, FASTKD4, ENO1, STIP1, GCSH, TXNDC17, ACBD3, RPL23, PTPN11, RBM4B, MPST, ADPRS, PYCR2, MTIF3, ERO1A, SLC3A2, SLC25A3, HIBADH, ATAD3A, NONO, DNAJA1, NUCB2, ACAD9, CCT4, PDIA4, MRPL10, ATPAF1, FAM162A, LONP1, ARL2, L2HGDH, SNRPB, SUMO4, REXO2, RAN, HCCS, ZYX, ST13, RAB11A, FKBP10, PRDM4, P4HB, CFL1, RPS13, MCAT, GOT2, AFG3L2, AMOT, DARS1, BAG3, MCM6, HNRNPH1, SLC25A6, DIABLO, GRSF1, CLTA, NDUFS2, TCP1, USP34, HNRNPA3, PGK1, HDHD5, ATAD1, RPL39, OAT, TIMM9, PAFAH1B3, BCKDHA, PDP2, NME2, TRMT10C, CR1L, AIFM1, SEPTIN11, MMAB, FLNA, RASA3, SDHAF2, DYNLL2, PLIN3, KARS1, SLC25A5, MTRF1L, SND1, VIM, RBM3, RPL7, ATP5F1C, MRPS31, ALDOA, TXN, PTCD3, SLIRP, RPS20, RANGAP1, RTCB, IMMT, NADK2, RPL12, HSP90AA1, RPL31, DHX30, PTCD1, MRPL38, DLST, PLOD2, GALK1, RPN1, MTG1, SPTBN1, PRDX3, IKBIP, SEC16A, MRPS23, RPL6, CISD1, AK3, ACLY, MRPL4, CA2, YWHAQ, RTRAF, XRCC5, MYDGF, HAS1, GARS1, PDIA3, MRPS26, RPL36, SLC25A1, HSPA5, IDI1, SAR1A, HNRNPM, OCIAD1, MMUT, BPNT1, SF1, LETM1, RAP1B, ABCE1, PDHB, TPP1, RPL37A, ABHD10, KRT14, RPS9, MDH2, KRT17, RPS25, CPNE1, FUBP3, LAMTOR1, UPF1, YWHAH, PSMA5, HYOU1, MRPL39, PAM16, PNPO, MYH9, HNRNPK, ATP5F1D, HSD17B10, ETFA, DUT, RPL35A, YWHAG, COX5A, PSMA6, SRI, WDR1, IVD, NDUFAF4, DBT, FAHD1, TIMMDC1, CAD, ALDH7A1, FKBP1A, CSTB, IPO5, MTERF3, HARS2, HNRNPL, UBA2, BRCC3, RPL28, PCBD2, SPTAN1, ACAA2, RCC1L, COA4, PARK7, VDAC1, HSCB, CYB5R1, HDHD3, NDUFB3, BCLAF1, PRPF40A, NDUFA13, GORASP2, RDH13, PTGES2, LRPPRC, CREB3L1, TPI1, HSD17B4, UQCC2, FDX1, UQCC6, OLA1, ERP44, ACO2, RPS27L, BCS1L, CANX, TPM3, HINT1, CHCHD4, KRT5, CFAP74, ESD, CYB5B, CRYZ, GLS, LMNB2, RPL11, PEBP1, MRPS6, PYCR1, CCDC51, DECR1, HIBCH, DRAP1, RAD18, SCO2, ATG3, PCCB, RDH12, IRS4, RPL24, NDUFV2, RPL7A, MRPL1, STRAP, RPL26, CLPP, PPIA, NTPCR, NUDT19, ABCC4, HSPE1, NIPSNAP1, HSDL2, ALB, ABHD14B, TACO1, EXOC8, CSTF2, LRPAP1, DHODH, RPL18, CCT2, CDK5RAP1, PABPC1, MRPL22, OGDH, EARS2, ATIC, PSMD4, MYL6, RPS18, NLRP3, DDX39B, VWA8, SUCLG2, PRDX1, CCT5, PDLIM5, RPS19, TRMU, G3BP1, FECH, STOML2, NAA10, MRPL45, ANP32A, TIMCC, MRPS18C, TOMM70, EIF3I, HNRNPU, NDUFAF3, FUS, MRPL24, GFM1, CALR, RPL10, TRMT61B, PCMT1, TUBAL3, AARS2, GLRX5, NFS1, CCDC124, DNLZ, MRPL50, CHCHD2, KPNA2, SOD2, ACACA, RAB10, DBX2, NUDT9, HK1, IDH3A, RPSA, MSN, NSUN2, GOLGA3, AHSG, PDP1, RPLP0, SRCIN1, PPIF, CAPNS1, TMEM240, UCHL1, RUVBL1, COX4I1, PRKCSH, AKR7A2, WDR77, FLNC, NSUN4, FXN, DCXR, MRPS22, EEF1B2, NUDC, MRPS10, RANBP1, MCM5, ACTBL2, SNRPD3, TLN1, PARP1, RPL32, RCN1, SIRT5, PDCD5, ANXA5, SFPQ, RBM39, PDPR, MTHFD1, KRT1, ALDH2, ACP6, YME1L1, MRPS17, TPR, COXFA4, TIMM8B, LARS2, HAGH, RAB2B, MRPL44, UQCC1, RPL4, PSMD14, PHF6, RPL36AL, PSMB7, RPS16, LYPLA1, RPA2, CYB5R3, MRPL37, ACADSB, SRP14, BCAT2, HMOX2, ENAH, DNAJC7, NASP, DAP3, SNRPE, TUBB4B, GRIA3, CPT2, WARS2, PA2G4, WASF1, ALDH1B1, NDUFV3, GLDC, MRPS35, ABHD11, PMPCB, CARS2, COQ7, HBE1, ARMC1, ACTN4, CBR3, GART, PDK2, EEF1G, CRKL, MIPEP, GLOD4, QRSL1, PDLIM1, ABCB7, EIF3CL, TTC19, TIMM23, ACSS1, STARD7, ACOT9, DLAT, SF3B3, PGRMC1, YWHAB, EIF4A3, MRPS11, PSMA3, TIMM10, TARS1, KTN1, SLC25A24, TES, LASP1, CCDC90B, CTTN, PSMB6, PPP1R12B, IQGAP1, KRT9, NDUFAF1, TUBA1B, ISCU, SRM, XRCC6, TPT1, NDUFA8, AHCY, CSDE1, LAMA2, H2BC18, GOLGA2, PKM, AHNAK, YARS2, PCK2, NUCB1, ATP5F1B, FLNB, CCT3, SLC25A13, SRSF3, C1QBP, EIF4A1, SLC25A23, IGF2BP1, TRUB1, GUK1, SHMT2, CHCHD6, FLAD1, MATR3, TSFM, MRPL2, KRT2, GMPS, RCN2, TUBB, ETHE1, MRPL12, IDH3G, ALAS1, ISOC2, CPVL, DNM1L, MARCKS, PTGES3, CLIC1, COA7, PFN1, ATP5PB, GATB, RPL21, TRAP1, SEC31A, CHCHD3, PRKAR2A, KIAA1217, PDSS1, RPS24, KIF5B, SPRYD4, VTA1, ALDH18A1, GLRX3, BOLA3, HCFC1, DDX3X, IARS1, NPM1, MRPL20, AK4, LAMTOR3, G6PD, HK2, MTHFD2, QTRT2, SET, PGAM5, FAHD2A, HSP90B1, H2BC21, TOMM22, UBAP2L, MRPL43, RBM8A, PCBP1, RAC3, PFAS, RPS3, NAP1L4, NUCLEOLIN, ERAL1, DHFR, MRPS34, ALKBH7, VDAC2, HSPA8, TXLNA, VBP1, IDH3B, MDH1, NDUFA6, RPL15, METAP1D, UQCRFS1, ACSF3, NFU1, HNRNPD, VAT1, RPL19, ACOT13, MRM3, HSPA1B, LMNA, DCD, DSTN, GANAB, PDHX, DYNC1I2, MRPL21, NIPSNAP2, HTRA2, DEK, PYGL, RAD23B, PPA2, MRPS30, AARS1, LMAN1, ATP5PD, UQCRC2, MRPS9, RPS23, RARS1, DFFA, EPB41L2, ASNS, CKB, NDUFAB1, RPL18A, PPP2CB, ACADS, CNPY2, EEF1D, DNAJC19, GPX1, PRDX5, PTPRF, MRPL49, GSR, PHB2, FASN, SARS2, HADHB, PPP2R1A, GRPEL1, RPL30, HSPA9, COX17, NOMO2, RHOA, MTIF2, KHSRP, PSMD2, NUBPL, OPA1, MRPS27, GPT2, HNRNPF, ALDH9A1, SDE2, RTN3, MRPL14, MAVS, CYP51A1, UBA1, TMPO, MRPL19, PCCA, PCNA, FDXR, ZNF207, MALSU1, CORO1C, UQCRC1, GLO1, GFER, CNBP, SUCLA2, FUBP1, HNRNPA2B1, SLC16A11, GTPBP3, LOC102724023, MRPL23, CDKN2A, SGTA, TRIM28, TFAM, SEPTIN7, LGMN, CAPZA1, UBE2C, PRMT1, RUVBL2, NUP98, SF3A3, EPRS1, TARDBP, VPS37A, SNX2, UBE2D3, RPL8, ATP5IF1, OXSM, YARS1, HSPH1, GATC, HNRNPC, LAP3, ILF2, MACROD1, BCKDHB, HMGB1, ETFB, PACSIN2, HMGB2, MRPL42, ARG2, LDHB, PDK3, SEPTIN2, TST, YWHAZ, DNAJA3, BCKDK, ALDH4A1, CMC2, RPS8, PSMC3, RPL23A, RAB5C, DNAJA2, NDUFAF2, LMNB1, SLC25A10, EWSR1, NDUFS6, GPI, PDHA1, OXCT1, PSMD9, GSTK1, ACSF2, RPS12, SNRPC, FKBP4, PDCD6IP, MECR, TIMM44, EEF2, GCDH, AASS, SUPV3L1, COPS4, NIPSNAP3A, TKT, SLC25A4, COQ5, NME1, CTPS1, RMDN1, GSTP1, EMC8, SYNCRIP, NDUFS3, PPOX, THNSL1, MRPS7, NDUFV1, COQ6, UQCRH, MCCC2, DHX9, LARP4, PRDX4, ACOT1, GAPDH, CALU, UBA52, PCBP2, TTLL12, HINT2, CYC1, COX5B, DDX1, TAGLN2, RRM1, NME3, PAICS, FPGS, HNRNPA1, ATP5PO, SERBP1, ACTN1, RPS29, PSMA4, RPS6, SUOX, AGK, MRPL46, MTPN, MAP4, AKAP12, MRPS16, ARF4, MRPL9, ALDH1A2, MRPS18B, NDUFB6, ACADM, SERPINH1, CTSB, STUB1, MRPL47, ATPAF2, CS, CCT8, ECI1, MTCH1, ATP5F1A, MPC2, NDUFB10, KHDRBS1, RPS5
Column: 41467_2022_32689_MOESM9_ESM.xlsx-fig_3d-mito-Gene_Symbol

Paper: PMC9392063 (part 4 of 7)
